Paper: PMC7606976 (part 3 of 3)
Gene lists read by software from the paper's tables and supplementary files (Rummagene). Names were converted to human gene symbols, whatever the organism studied; row order is not kept.

Column: Data_Sheet_8.XLSX-CNV-Unnamed_40
Caption: and RPPA data to identify key multi-omics features driving different ROS metabolism (Figure 4, **Supplementary Table 8**)  Click here for additional data file
Genes (633): WBP4, SRSF10, CRYBG2, ERMARD, TIAM2, PAX7, TMEM278, PLEKHM2, CCNA1, TMEM240, ELOA, FNDC1, PRKN, MYOM3, ID3, SUGT1, SPATA21, HNRNPCL1, GPN2, PCMT1, HSPG2, MYCT1, RNF186, RMND1, VWA1, PLCH2, CFAP107, PNRC2, GTF2H5, PCDH17, CDKN2A, HNRNPCL3, PANK4, PTPRU, PHF11, PRAMEF25, PGD, DCPH1, PCDH8, RERE, CAB39L, DMRTA1, PHF13, DNAJC15, ZDHHC18, MAD2L2, SMIM2, SERP2, ESD, ASAP3, KCNRG, C1QA, HNRNPCL2, ARID1B, HES2, ZCCHC17, SMPDL3B, PRR20E, EPSTI1, MMEL1, PPP1R8, MRPS31, RNF223, QKI, SDC3, AKR7A2, CSNK1A1L, MIB2, MXRA8, CBY2, TEX46, FBLIM1, TDRD3, LIN28A, TSC22D1, ACTRT2, PIGV, HTR2A, EPHA2, RNASET2, MORN1, LACC1, SLC22A2, HDAC1, KBTBD7, CELA3A, SH3BGRL3, PRAMEF8, ESR1, CYSLTR2, ZBTB40, SLC35E2B, SLC22A1, CNKSR3, AHDC1, VIP, NECAP2, RFXAP, LACTBL1, PDCD2, HNRNPA1L2, ARID1A, DDOST, CPB2, NKAIN1, PEF1, NADK, TARDBP, SLC2A7, TRNAU1AP, ATAD3B, TMEM201, PARK7, CCDC170, FAAP20, OR4F5, SLC25A33, DNAJC16, OTUD3, ATP13A2, PDE10A, PRAMEF1, PPIL4, STARD13, ECE1, LZIC, ALG11, MRTO4, RPA2, FNDC10, PRAMEF2, CLCNKB, PER3, CALML6, MRPL18, SH2D5, MTAP, AADACL4, EFHD2, H6PD, CELA2B, ACAT2, NIPAL3, CD164L2, TINAGL1, SYTL1, AKR7A3, KCNAB2, LRP11, TTC34, WDR27, TCEA3, PRR18, RGCC, FCN3, MFN2, PRAMEF18, TNFRSF18, YTHDF2, PRAMEF6, FREM2, CORT, TMEM234, SLC45A1, NOC2L, PRAMEF4, TTLL2, TENT5B, HES4, GINM1, EIF4G3, ZC3H12D, UBXN10, CCDC169-SOHLH2, PLEKHG5, FAM124A, WNT4, PDPN, WDFY2, RB1, TMEM52, IGSF21, TRPC4, NBEA, DLL1, PRR20C, CPTP, SYTL3, C1QTNF12, VPS13D, COG6, RPS6KA2, CNMD, NUP43, TRIM13, KPNA3, PRDM2, TAS1R2, FAM229A, RGS17, PIK3CD, C1orf159, MFAP2, VAMP3, MIIP, FAM167B, CAMK2N1, POSTN, HTR1D, DVL1, KL, SCNN1D, GNB1, ZSCAN20, PRR20A, NOX3, WDTC1, WTAP, AGPAT4, CDADC1, PADI6, MED4, ACAP3, THSD1, CLSTN1, TRNP1, ENO1, LUZP1, AGRN, TBP, EZR, TNFRSF1B, SYNJ2, SKI, HMGN2, FHAD1, NHLRC3, CEP43, SLC66A1, CDKN2B, TMEM222, CEP85, SERAC1, FABP3, SLC9A1, DOCK1, PUM1, UTS2, TBXT, AJAP1, PRAMEF27, ERRFI1, PSMB1, HP1BP3, MTRF1, THAP3, ZDHHC14, CASZ1, C6orf120, PRAMEF7, RUNX3, KAZN, PDIK1L, FAM76A, SZRD1, FOXO1, SPART, ZNF683, HSPB7, MICOS10, GPR157, PRR20D, KPNA6, LCK, PINK1, TAS1R3, UBR4, GTF2F2, ESPN, COL16A1, VPS36, INTS6, PLA2G2C, CLDN20, TMEM200B, CCDC28B, B3GALT6, PRAMEF20, DNAJC11, RAET1L, TPRG1L, THEMIS2, TMEM39B, RCC1, HES3, IL22RA1, USP48, RCAN3, CCDC70, SAMD11, E2F2, SRSF4, NPPA, LRCH1, ALG5, FNDC3A, HES5, PROSER1, KBTBD6, N4BP2L1, DIAPH3, CELA3B, IFI6, MRPL20, HTR6, DHRS3, CLCN6, TCP1, MARCKSL1, HCRTR1, PLA2G2E, KLHDC7A, PHC2, PRDM16, FAM110D, CATSPER4, TMEM242, NOL9, C6orf118, LDLRAD2, RNASEH2B, GABRD, MAB21L1, PACRG, FBXO5, ALPL, PRAMEF17, GPALPP1, WASF2, PRKCZ, MAS1, FGR, PEX10, ACOT7, MPC1, ATP5IF1, FAM43B, LPAR6, HNRNPCL4, RCBTB1, ALDH4A1, TTLL10, ANGPTL7, SCAF8, TULP4, CENPS, UBE4B, NBPF3, PCDH20, CASP9, HNRNPR, DLEU7, TMCO4, RAET1E, NPHP4, CDA, KLHL17, LAPTM5, MTRF1L, TAF12, ZNF593, ARHGEF19, OPRM1, KIAA2013, PLEKHG1, MICOS10-NBL1, UST, CDK11B, MUL1, OPRD1, SLC22A3, KATNA1, XKR8, PERM1, NR0B2, NUFIP1, UNC93A, ARL11, SLC25A15, TAB2, CA6, CAPZB, PLEKHN1, RAET1G, COG3, PLA2G5, TAGAP, MMP23B, PEX14, CNR2, SPOCD1, RCC2, ARHGEF16, SUCLA2, ZBTB48, CCDC169, CENPS-CORT, LYPLA2, CNKSR1, SFT2D1, CAMTA1, MASP2, RUBCNL, AGTRAP, KDM1A, KIF1B, RAB42, CROCC, CFAP74, IPCEF1, LATS1, SUPT20H, DYNLT2, SOD2, PRAMEF19, TNFRSF25, TNFRSF8, CCNL2, RCBTB2, CTRC, VWA5B1, EYA3, DCDC2B, ITM2B, SESN2, MTHFD1L, PNLDC1, HMGCL, IGF2R, PDS5B, SLC25A34, CLCNKA, TXLNA, N4BP2L2, CDK11A, RFC3, PLA2G2D, A3GALT2, AURKAIP1, EXOSC10, RPS6KA1, SRARP, CCDC122, KLHL21, PLA2G2F, SPSB1, SERPINE3, PHACTR4, LPA, CDC42, NUDT15, GMEB1, EPB41, TFB1M, SIAH3, ACTL8, ELF1, UQCRHL, PRAMEF10, FBXO6, ORC4, RNF207, AKAP11, PRXL2B, ADGRB2, SERINC2, ISG15, KHDRBS1, DFFA, TTC28, PHF10, GPR153, PITHD1, ZC3H13, ULBP3, DGKH, DDI2, C1QC, PAFAH2, SMAD9, MTHFR, SPRYD7, RSPH3, AADACL3, ANKRD65, DHRS12, KIF17, SERTM1, ZNF436, CIROZ, ATAD3A, MECR, PUSL1, STOML3, SRM, NMNAT1, TMEM51, CELA2A, PLOD1, CD52, RER1, LRP1B, MBD5, ARHGEF10L, STPG1, DCLK1, FBXO42, EXTL1, PTAFR, TNFRSF14, EIF3I, NEK3, MAP3K4, RPL22, LRRC38, GPATCH3, PRAMEF15, MLNR, ULBP2, INTS11, PRAMEF11, SFN, ERICH6B, ATAD3C, GPR31, C1orf167, NEK5, SDF4, GPR3, PRAMEF12, ULBP1, MATN1, PRAMEF9, FBXO44, FAM216B, SPEN, NCMAP, TNFRSF4, ICMT, PTP4A2, DRAXIN, GRHL3, SSU72, EPHA8, UFM1, ZBTB17, TRIM63, RAP1GAP, HMGB4, FBXO2, UBIAD1, PLA2G2A, EXOSC8, CTNNBIP1, UBE2J2, LCP1, PRAMEF5, EBPL, SNRNP40, ATP7B, NUDC, IFNLR1, RBP7, PRR20B, LRRC63, IFFO2, RPL11, GALE, EMC1, CHD5, KDF1, BSDC1, STX12, FUCA1, DNAJC8, TSSK3, DHDDS, SLC30A2, ENOX1, TAS1R1, EPHB2, PRAMEF14, FAM131C, C1orf174, TNFRSF9, SUMO4, SLC25A30, NBL1, MED18, VWA8, THBS2, IQCC, DYNLT1, IYD, TMEM181, C1QB, OLFM4, SETDB2, SASH1, DISP3, CKAP2, ZBTB2, NPPB, MAP3K6, NBPF1, MTOR, SLC2A5, FAM120B, PLG, UTP14C, AKAP12, PRAMEF26, TMEM82, TNFSF11, CPLANE2, AGMAT, LHFPL6, TPT1, NAA16, MEGF6, UBXN11, SOHLH2, KCTD4

Column: Data_Sheet_8.XLSX-CNV-Cluster_VIII_Amplification
Caption: and RPPA data to identify key multi-omics features driving different ROS metabolism (Figure 4, **Supplementary Table 8**)  Click here for additional data file
Genes (649): LY6D, ETV5, ATP6V1C1, IFT80, NR1I3, GATAD2B, PSMD4, UBXN7, EFNA1, PCP4L1, NPR1, CACNG1, TARS2, MRPL9, NADSYN1, ZHX1-C8orf76, ANXA13, DENND4B, CACNG4, FAM20A, OSTN, MAL2, ARL14, TAF2, WASHC5, PTK2, MRPL13, LINGO4, MELTF, KRTCAP2, ALDH3B2, KPLCE, TIPE2, ZMAT3, LSG1, RPTN, EIF3H, CCDC50, S100A2, SPRR1B, PFDN2, COLEC10, LCE2C, EFNA3, OC90, NUDT8, SF3B4, CTSF, SCRIB, UBR5, HTR3D, PRKAR1A, EBAG9, HORMAD1, TOMM40L, AIP, THBS3, CLK2, MAP6D1, RFX5, MTBP, DPYS, MRPL47, VPS72, AP2M1, TRPS1, GFM1, PYDC2, DCST2, ATP13A4, LY6H, CELF3, ACAP2, FBXO45, INTS3, TMEM94, FBXO32, TNIK, B4GALT3, CRCT1, RAD21, KLHL38, PRR9, EPHB3, SST, SEMA6C, DENND3, AGO2, JTB, DEDD, PRKCA, ADAMTSL4, BNIPL, BBS1, TOP1MT, SLITRK3, GABPB2, NAALADL2, GAL, POLR2K, SHC1, TTC14, FLAD1, S100A3, KCNMB2, LCE2A, HAX1, DRC9, ZNF706, FETUB, S100A7A, S100A13, ABCA8, ACY3, IVL, CHRAC1, ABRA, HCN3, GOLPH3L, ASAP1, GSDMD, MTMR11, ANKRD46, COL14A1, P3H2, SMCP, SERPINI1, LLGL2, PRPF3, POLR2H, SEC62, MCCC1, MUC4, CA14, RPL22L1, C8orf76, CPT1A, TPCN2, S100A12, LRRC34, SV2A, PIK3CA, CCN4, RPL39L, CLCF1, FER1L6, EPPK1, ATP13A3, PIP5K1A, SLA, PTPRCAP, ENPP2, KPRP, DNAJC19, WDR53, LCE1C, SPRR3, ENSA, C17orf58, PGLYRP4, MASP1, SPRR2G, S100A9, TMEM212, CCND1, KRTAP5-10, SERPINI2, ABCC5, CYP11B1, NCEH1, ZNF639, ECM1, TMEM207, MTSS1, KNG1, ZHX1, S100A5, S100A11, KHDRBS3, LCE6A, LCE1A, FGF4, TMEM71, ENTREP3, RTP1, CTTN, USP21, CLDN1, FNDC3B, CTHRC1, WIPI1, SPAG1, HES1, EIF4G1, TMEM74, CHKA, RNF19A, NDUFS8, ZFAT, ZFPM2, SLC2A2, S100A10, B3GALNT1, TBC1D31, LCE1D, LY6K, CDK2AP2, PSCA, SPRR2F, TP63, RORC, UTS2B, PLEKHO1, SMIM5, NUDCD1, FGF19, MINDY1, CPN2, RPRD2, ST6GAL1, PSMB4, B3GNT5, SKIL, IL1RAP, GLI4, LRP5, SPRR1A, LRRC31, LENEP, IQCJ, PYCR3, DNAAF11, LRRC15, PLD1, MRPL21, GPIHBP1, LRRIQ4, RIIAD1, EIF2B5, ANXA9, RNF168, CACNG5, LRATD2, LAMP3, RFC4, UFC1, PPOX, WDR49, PPM1L, LMLN, ABCF3, ABCA9, S100A8, ZBBX, SMCO1, PARL, OXR1, HRG, RARRES1, RBM14, MYC, FDPS, IGHMBP2, CLDN16, DCUN1D1, CLCN2, DCST1, S100A6, RRM2B, TNFRSF11B, PGLYRP3, DEPTOR, DYNLT2B, VWA5B2, EFR3A, NLGN1, CCS, SLC39A1, EXOSC4, RPS27, FADD, UNC13D, SYT12, LCE2D, RIMS2, LYPD2, SPRR4, EEF1D, LCE3B, PHF20L1, DCSTAMP, LCE1B, KLHL24, SLC30A8, SLC51A, MYNN, TRIM46, ENY2, CYP11B2, CCDC87, ALDH3B1, KLHDC9, KCNMB3, LCE4A, GPR160, PRKCI, PC, C11orf24, APOA2, C1orf54, HHLA1, RAD9A, POGZ, GBA1, ZNF687, NDUFV1, GSDMC, SPTSSB, TOP6BL, TNFSF10, SYBU, S100A7, OTUD7B, NRBP2, SAMD7, DVL3, TMEM44, MCL1, OPLAH, TMOD4, DHCR7, GSTP1, KCNV1, KRTAP5-8, ALG3, RBM4, SOX2, MRGPRF, ANO1, ZC3H3, PIGZ, EFNA4, SHANK2, PPFIA1, LCE3D, SENP2, CDC42SE1, CHTOP, FCER1G, RUSC1, LYNX1, ASH1L, ADAMTS4, CHRD, NAPRT, KCNQ3, TSNARE1, LY6E, THEM6, PAK2, PARP10, UNC93B1, TRAPPC9, DERL1, NUP210L, MCF2L2, YWHAZ, NDUFS2, TNK2, LORICRIN, MYEOV, THPO, PPP6R3, RSRC1, RHOD, NIT1, MFN1, LELP1, BDH1, CORO1B, USP13, PITPNM1, ITGB4, TMEM65, GFUS, IL12A, FAM131A, LYSMD1, AHSG, VPS8, LXN, PHC3, ST3GAL1, LCE1F, ADCY8, THEM5, PLEC, CRYGS, TDRKH, ZFP41, GRINA, MRGPRD, ACTN3, SACK1H, NECTIN4, LCE5A, TBL1XR1, NDRG1, MLF1, LCE1E, ARHGAP30, ECE2, LRCH3, S100A4, ODF1, WBP2, LCE3E, RTP4, C1orf56, CSMD3, SPTBN2, CLDN11, OAZ3, ZHX2, EIF4A2, RHPN1, FYTTD1, KPNA4, CTSK, S100A1, PKHD1L1, RPL35A, KRTAP5-11, SNAPIN, C2CD4D, ARC, ANP32E, ERLN, FAM43A, SNTB1, BCL6, SLC16A6, ANKRD13D, HTR3E, CARNS1, LRP12, GP5, SPATA16, TG, GRK2, ACTL6A, PEX5L, THEM4, SAMD12, ZNF696, TRIM59, MAP3K13, EIF5A2, KDM2A, TCIRG1, TBCCD1, SPRR2A, PPP1R2, CGN, GML, C3orf70, GMNC, LCE3A, SLC50A1, RPS6KB2, SLC45A4, DLG1, ATP11B, CRNN, SI, SPRR2B, HAS2, LIPH, RUBCN, KLF10, CASKIN2, SMC4, KLHL6, TFRC, SPRR2E, TMEM41A, KRTAP5-7, APH1A, PRUNE1, LY6L, SPRR2D, GPR152, SACK1A, DNAJB11, FAM91A1, MUC20, LCE3C, CCN3, SNX27, EHHADH, PBXIP1, SLC25A32, ATP8B2, NMD3, TATDN1, GHSR, MAGEF1, PKLR, PI4KB, ACTRT3, TIGD5, NOL11, RNF139, SLURP1, SLC27A3, NCBP2, BCHE, MED30, LCE2B, XXYLT1, UTP23, KPNA2, SPATC1, MB21D2, AMZ2, CKS1B, NSMCE2, FLG, MTX1, GNB4, MAFA, PYGO2, PABPC1, LPP, ZNF572, TYW2, TRA2B, COL22A1, ARSG, FZD6, DSCC1, BAALC, FGF12, GPR20, ADGRB1, UBAP2L, POLD4, SQLE, PIGX, CAMK2N2, PDCD10, ADIPOQ, HRNR, TUFT1, POU5F1B, DPM3, APOD, NDUFB5, ADAM15, RCE1, BPTF, RECQL5, MROH6, RGS22, TPRG1, FGF3, TMEM134, PMVK, C3orf80, IGF2BP2, ILF2, DGKG, NTAQ1, MLLT11, TM4SF19, MUC1, SCAMP3, TRIB1, PUF60, S100A16, PLAAT1, PCYT1A, DCAF13, GRHL2, NRROS, OPA1, CIART, SLC7A14, CABP2, ZNF707, TESMIN, MFSD1, NCALD, SETDB1, SELENBP1, TCHHL1, AARD, MRPS21, HELZ, OTOL1, VPS45, TRHR, NDUFB9, JRK, HTR3C, CTSS, TCHH, ECT2, FXR1, KRTAP5-9, C11orf86, ZBTB7B, CREB3L4, YEATS2, GPAA1, SHOX2, CABP4, FBXO43, RTP2, CYRIB, SENP5, ZDHHC19, SCHIP1, LTO1, ATAD2, KCNK9, ATP13A5, SSH3, MAPK15, CCDC166, GOLIM4, KMT5B, ARNT, TBX10, FLG2, SNX31, MECOM, PSMD12, TBC1D10C, AZIN1, ZNF623, RAB13, CRTC2, RBM14-RBM4, CEP19, CERS2, PSMD2, EXT1, PTP4A3

Column: Data_Sheet_8.XLSX-CNV-Unnamed_43
Caption: and RPPA data to identify key multi-omics features driving different ROS metabolism (Figure 4, **Supplementary Table 8**)  Click here for additional data file
Genes (651): ATP6V1C1, SPRR4, LCE2D, PITPNM1, CERS2, AMZ2, TFRC, FETUB, RTP1, ANO1, RORC, USP21, PBXIP1, INTS3, OPLAH, SI, IGHMBP2, ABCA8, CCDC166, PIK3CA, TMEM44, SHC1, DEPTOR, PMVK, KNG1, MYC, POU5F1B, KHDRBS3, EFR3A, DNAAF11, ZBTB7B, FLAD1, KPNA4, LY6E, DCUN1D1, KPRP, OTUD7B, LORICRIN, KLHL38, RARRES1, NDUFB5, PTK2, THEM5, SPTSSB, PKLR, MAP3K13, PRPF3, RPS27, KRTAP5-8, ECM1, ANP32E, UTP23, RPRD2, CCND1, SHANK2, FDPS, FCER1G, CORO1B, CYRIB, PPM1L, EIF2B5, PAK2, FBXO32, LRRIQ4, SHOX2, SELENBP1, CHRAC1, ALG3, ATP13A4, S100A1, PSMD4, EXT1, MCF2L2, SMC4, CCDC39, ABCC5, CARNS1, NECTIN4, LPP, LCE2B, TBL1XR1, SKIL, SPRR2E, RGS22, UBAP2L, NUDCD1, CIART, OSTN, LAMP3, CCN3, PYGO2, S100A4, EHHADH, USP13, SPRR2D, THBS3, CLDN11, TRIM46, TSNARE1, SNX27, ECT2, PGLYRP3, LCE2C, UFC1, THEM6, ST3GAL1, ETV5, CACNG4, ARC, EIF4G1, SCRIB, YEATS2, PARL, TRAPPC9, TP63, GSDMC, TYW2, NUP210L, FYTTD1, DERL1, HTR3D, NR1I3, SMCP, TPRG1, WIPI1, PLD1, LCE5A, RECQL5, TOMM40L, THPO, MLLT11, PUF60, PLEKHO1, PPP6R3, TMEM94, KRTCAP2, RIIAD1, DENND4B, C2CD4D, PCYT1A, LELP1, KLHL6, AIP, BAALC, PI4KB, LYSMD1, FXR1, ADGRB1, KRTAP5-9, SV2A, ENPP2, GABPB2, GPAA1, AHSG, NRBP2, FLG, KLHDC9, ACTRT3, NDUFB9, HES1, WBP2, LCE1E, DNAJB11, LRRC34, KPLCE, TATDN1, RUBCN, NSMCE2, CKS1B, APH1A, KLHL24, RBM4, NCBP2, GPR160, MCCC1, RPTN, GHSR, SERPINI1, SPRR2F, SYBU, FER1L6, CAMK2N2, CLK2, EEF1D, PEX5L, LYPD2, PIP5K1A, TOP1MT, CRYGS, PTPRCAP, SLC45A4, NAPRT, FBXO43, SERPINI2, PLAAT1, UNC13D, HORMAD1, ABRA, C3orf70, LRRC15, B3GNT5, GATAD2B, NPR1, DRC9, RTP4, CCN4, LCE1B, IL1RAP, SPAG1, VPS72, LRRC31, TMEM212, C1orf56, NMD3, LSG1, TESMIN, GNB4, PC, RFX5, ADIPOQ, PLEC, CTSF, IVL, HRG, SLITRK3, ARSG, TMOD4, SPTBN2, PRKCA, KMT5B, MUC1, SPRR2A, RAD21, WDR49, CLDN16, MTX1, HHLA1, ARL14, POLD4, DCAF13, PSMD2, ABCF3, ZFPM2, LCE6A, TRIB1, RBM14-RBM4, TIPE2, SLC39A1, MYNN, SST, MTBP, CA14, ADAMTSL4, LCE3A, UNC93B1, CLCN2, MTSS1, RNF19A, MRGPRD, CYP11B1, UBXN7, HTR3C, SAMD12, SLC27A3, KLF10, ZFP41, KDM2A, MRPL47, ZHX1-C8orf76, LCE3C, GFUS, SEMA6C, CHTOP, B4GALT3, C11orf86, MCL1, MRGPRF, LCE1A, LCE1C, RPS6KB2, SLC7A14, COLEC10, UTS2B, VPS8, CACNG5, FAM91A1, PIGX, HAS2, NADSYN1, CHKA, SLC16A6, RUSC1, GP5, AZIN1, TNIK, ZBBX, SOX2, PYDC2, RNF139, GRK2, HRNR, PARP10, KCNQ3, ZNF707, PSMB4, HELZ, TCIRG1, SNAPIN, RTP2, C1orf54, CTTN, LCE2A, FADD, MRPL13, ATP13A5, S100A6, LYNX1, SETDB1, S100A12, TUFT1, ASAP1, DGKG, SLC2A2, FNDC3B, MFSD1, BCL6, GBA1, ANXA9, KRTAP5-7, EPHB3, TCHHL1, FGF3, SACK1H, BDH1, SNX31, HTR3E, MASP1, SPATC1, CTHRC1, PKHD1L1, SF3B4, ZNF687, DYNLT2B, TMEM71, S100A8, PRKAR1A, PSMD12, ENTREP3, MAPK15, ADAM15, KCNV1, LRP5, LTO1, S100A3, RHOD, LMLN, SCNM1, ACY3, FAM131A, BCHE, C11orf24, MRPS21, TMEM41A, RRM2B, TNFRSF11B, ZNF706, KCNK9, TRA2B, PTP4A3, UBR5, GSTP1, GPR20, IL12A, ABCA9, C8orf76, TBC1D31, SMCO1, MLF1, CELF3, RPL39L, IQCJ, FAM43A, MTMR11, PHC3, EIF3H, CPN2, FGF19, NDUFS2, LY6D, LCE1F, LRP12, SENP2, MFN1, PPFIA1, EIF4A2, TIGD5, ENY2, RFC4, TPCN2, SQLE, ODF1, MECOM, MUC20, SENP5, GOLPH3L, ECE2, YWHAZ, SCAMP3, MRPL21, ALDH3B2, RAD9A, SNTB1, LRATD2, NDRG1, GPR152, KCNMB3, ZFAT, ITGB4, LY6K, CEP19, PFDN2, ENSA, GOLIM4, GLI4, ZNF639, ASH1L, TNFSF10, RIMS2, PSCA, S100A10, FLG2, TBCCD1, MED30, DSCC1, LINGO4, ARHGAP30, SPRR3, ZNF623, CGN, TTC14, ZHX1, TBX10, B3GALNT1, NUDT8, EIF5A2, NCEH1, RSRC1, LLGL2, POLR2K, SPATA16, LXN, FGF4, POGZ, CCDC50, LCE4A, RBM14, CACNG1, S100A11, MRPL9, CABP2, TDRKH, CABP4, ACTN3, DEDD, GRHL2, ZDHHC19, GAL, KRTAP5-11, ARNT, OXR1, EPPK1, CPT1A, SEC62, DVL3, APOA2, ATAD2, NRROS, IFT80, ANKRD13D, FBXO45, MINDY1, AGO2, PPOX, SMIM5, C3orf80, DNAJC19, MAP6D1, MYEOV, RNF168, CREB3L4, EFNA3, GPIHBP1, AARD, CSMD3, OAZ3, EFNA1, KPNA2, CRNN, DCSTAMP, CASKIN2, ERLN, PRKCI, NLGN1, FGF12, ILF2, DPYS, SLC50A1, AP2M1, S100A2, NDUFS8, S100A7, SLC25A32, ATP13A3, LENEP, MROH6, GML, RAB13, ST6GAL1, RCE1, SYT12, PGLYRP4, PABPC1, OPA1, TBC1D10C, GRINA, TRPS1, PRR9, ZMAT3, MB21D2, OC90, SLA, MAL2, TRIM59, P3H2, CCDC87, CLDN1, COL22A1, KCNMB2, LCE1D, S100A9, SPRR2G, CYP11B2, FAM20A, NTAQ1, SACK1A, LY6H, NIT1, SPRR1A, HAX1, EXOSC4, LCE3B, TAF2, DHCR7, S100A7A, ADAMTS4, TNK2, CTSK, PDCD10, WDR53, APOD, SCHIP1, WASHC5, SPRR2B, LRCH3, ZNF572, CLCF1, RPL35A, TMEM74, ATP8B2, CRCT1, ZNF696, PCP4L1, EBAG9, SLURP1, GSDMD, JTB, TARS2, NDUFV1, NCALD, HCN3, S100A5, CHRD, MELTF, ALDH3B1, MAGEF1, TG, TCHH, FZD6, PYCR3, BBS1, ACTL6A, IGF2BP2, EFNA4, PIGZ, ADCY8, DCST1, ZHX2, TRHR, ANKRD46, THEM4, SLC30A8, RPL22L1, OTOL1, JRK, TM4SF19, RHPN1, NAALADL2, KRTAP5-10, POLR2H, TOP6BL, TMEM207, NOL11, C17orf58, CDC42SE1, ATP11B, COL14A1, MAFA, LY6L, S100A16, CTSS, TMEM134, CDK2AP2, VWA5B2, ZC3H3, ANXA13, SLC51A, DPM3, BPTF, DENND3, XXYLT1, LCE3E, S100A13, VPS45, SPRR1B, DCST2, PRUNE1, PHF20L1, CCS, SAMD7, GFM1, BNIPL, LIPH, DLG1, SSH3, TMEM65, CRTC2, PPP1R2, ACAP2, GMNC, LCE3D, MUC4

Column: Data_Sheet_8.XLSX-CNV-Cluster_VIII_Deletion
Caption: and RPPA data to identify key multi-omics features driving different ROS metabolism (Figure 4, **Supplementary Table 8**)  Click here for additional data file
Genes (236): KCNJ13, EPSTI1, TRPC4, ARL11, GBX2, FAM124B, ENOX1, ASB1, PAX3, AGFG1, DRC11, HJURP, KCNE4, AGXT, FAM124A, AQP12A, SERPINE3, GTF2F2, AQP12B, SERPINE2, SMIM2, ITM2C, TRPM8, ANKMY1, PHF11, C2orf72, SERP2, THAP4, PSMD1, CHRND, TIGD1, PPP1R7, GPR55, DHRS12, SP140, COL6A3, ALPG, DIS3L2, ARL4C, ACKR3, ATP7B, GIGYF2, DUSP28, NYAP2, TWIST2, TRIP12, SP100, ARMC9, ANO7, VWA8, HES6, TM4SF20, ATG16L1, DTYMK, RNLS, GAL3ST2, CUL3, DLEU7, UGT1A4, ALPP, SNORC, SH3BP4, RNPEPL1, INPP5D, MROH2A, AKAP11, KLLN, HDLBP, FOXO1, GPC1, UFM1, INTS6, COG3, CCDC70, NDUFA10, CHRNG, CSMD1, FARP2, MTRF1, LPAR6, BOK, CPB2, MFF, DGKH, SLC25A15, COPS9, LACC1, WBP4, SLC16A14, KBTBD7, CROCC2, LRRC63, COPS7B, FNDC3A, FAM216B, KCTD4, MLPH, CCDC122, USP40, MRPL44, SCLY, HTR2A, SAG, RCBTB1, NHLRC3, HTR2B, EFHD1, LHFPL6, CDKN2B, KLHL30, NEK5, GPR35, RAMP1, SGPP2, LRP1B, SNED1, CAB39, AGAP1, SPATA3, UGT1A6, RNASEH2B, WDFY1, UBE2F, LRCH1, RAB17, FBXO36, B3GNT7, LCP1, NMUR1, UGT1A10, UGT1A8, SP140L, PID1, UGT1A9, MAB21L4, TSC22D1, PTMA, DNER, GPALPP1, NPPC, ALPI, SUCLA2, MOGAT1, MED4, ERICH6B, RGCC, PER2, KBTBD6, SLC25A30, TEX44, COPS8, IFT54, COL4A4, ESPNL, DAW1, ESD, NUDT15, CCL20, KCNRG, EBPL, ACSL3, COG6, KPNA3, KIF1A, SCG2, OTOS, ASB18, NEU2, NEU4, PDCD1, CAB39L, EPHA4, COL4A3, RTP5, PRSS56, STOML3, ING5, SEPTIN2, NUFIP1, ERFE, TNFSF11, PTEN, CAPN10, OR6B3, PDE6D, DGKD, NAA16, PRLH, RUBCNL, ECEL1, SPRYD7, UGT1A7, ILKAP, WDFY2, SETDB2, CBY2, DNAJC15, AP1S3, D2HGDH, RB1, PASK, FARSB, ELF1, CDKN2A, UGT1A1, MTERF4, MTAP, NGEF, ATG4B, SP110, LRRFIP1, NEK3, DOCK10, HDAC4, CYSLTR2, FREM2, RCBTB2, SPHKAP, PROSER1, ZC3H13, MRPS31, EIF4E2, ITM2B, SIAH3, SLC19A3, IRS1, TPT1, TRIM13, MLNR, RHBDD1, CDADC1, RBM44, OR6B2, NUCLEOLIN, SPP2, STK25

Column: Data_Sheet_8.XLSX-CNV-Unnamed_46
Caption: and RPPA data to identify key multi-omics features driving different ROS metabolism (Figure 4, **Supplementary Table 8**)  Click here for additional data file
Genes (238): ITM2C, NAA16, CYSLTR2, COL6A3, SCLY, PID1, OR6B3, NPPC, WBP4, AKAP11, CUL3, PRLH, FARSB, CAB39L, MRPS31, VWA8, ATG4B, MOGAT1, WDFY1, MTERF4, SPATA3, KBTBD6, DIS3L2, B3GNT7, UGT1A8, SUCLA2, FAM124A, STK25, COG3, ESD, STOML3, OTOS, UBE2F, SEPTIN2, GTF2F2, PPP1R7, FNDC3A, AGFG1, ALPI, BOK, C2orf72, MRPL44, NEK3, DOCK10, FAM216B, EBPL, CCL20, MLNR, SAG, SMIM2, SERPINE3, ARMC9, SERP2, PER2, SH3BP4, USP40, CDADC1, HTR2B, CCDC122, NUDT15, PASK, NUCLEOLIN, UGT1A3, AGXT, SP110, LRRC63, HES6, MTRF1, ANKMY1, DNAJC15, EFHD1, NHLRC3, GPR55, PSMD1, SETDB2, KCTD4, SP140, TIGD1, CROCC2, AQP12A, MAB21L4, RNPEPL1, MTAP, NEU4, FBXO36, FOXO1, ELF1, PHF11, ALPP, HJURP, COPS7B, TRPC4, SCG2, GPALPP1, SIAH3, WDFY2, RB1, CHRNG, ARL4C, THAP4, DGKD, ITM2B, DGKH, ERFE, SNORC, PAX3, RAMP1, RNLS, MED4, PROSER1, KCNE4, FAM124B, DLEU7, KCNRG, COPS9, UGT1A10, AGAP1, LRRFIP1, UGT1A4, RHBDD1, ESPNL, INPP5D, DHRS12, COG6, PDE6D, PTMA, ERICH6B, ALPG, CBY2, KBTBD7, NEU2, ARL11, FARP2, DTYMK, GIGYF2, SLC19A3, PRSS56, SPP2, D2HGDH, CAPN10, IRS1, SPHKAP, UGT1A1, SP140L, TEX44, COPS8, LCP1, HTR2A, RCBTB2, SNED1, PTEN, ATG16L1, UGT1A9, ATP7B, GPR35, RCBTB1, NDUFA10, CDKN2A, DUSP28, EPSTI1, SLC25A15, KCNJ13, CAB39, GPC1, RAB17, NGEF, LRCH1, ANO7, INTS6, PDCD1, DNER, NUFIP1, UGT1A6, LACC1, RNASEH2B, TNFSF11, MFF, SLC25A30, ING5, NYAP2, LRP1B, UGT1A7, TPT1, CCDC70, ENOX1, RTP5, ASB1, LHFPL6, TRPM8, ACKR3, GBX2, TRIP12, OR6B2, LPAR6, ASB18, IFT54, DRC11, AQP12B, AP1S3, SERPINE2, KIF1A, TSC22D1, CSMD1, RGCC, MROH2A, CPB2, ACSL3, HDAC4, SLC16A14, ECEL1, UGT1A5, DAW1, KPNA3, FREM2, KLLN, SPRYD7, NEK5, CDKN2B, EIF4E2, CHRND, GAL3ST2, HDLBP, TWIST2, NMUR1, RBM44, COL4A3, EPHA4, COL4A4, TRIM13, RUBCNL, KLHL30, ZC3H13, MLPH, UFM1, ILKAP, SP100, TM4SF20, SGPP2

Column: Data_Sheet_8.XLSX-Protein-Cluster_VI_Up-regulated
Caption: and RPPA data to identify key multi-omics features driving different ROS metabolism (Figure 4, **Supplementary Table 8**)  Click here for additional data file
Genes (5): ERCC5, AKT1, EEF2, GAPDH, TFRC

Column: Data_Sheet_8.XLSX-Protein-Cluster_VII_Up-regulated
Caption: and RPPA data to identify key multi-omics features driving different ROS metabolism (Figure 4, **Supplementary Table 8**)  Click here for additional data file
Genes (14): FOXM1, BAK1, SETD2, SCD, SNAI1, DIRAS3, COPS5, FOXO3, NRAS, SRSF1, MSH2, G6PD, TP53, IRS1
